Paper: PMC11846036
Source: Rummagene, which extracts columns of genes from supplementary tables. Genes are given as human symbols even where the study used another organism, and not in the table's order.

Column: mmc4.xlsx-Table_S3-Gene_Name
Genes (1796): AAK1, ABCA7, ABCA9, ABCB6, ABCB7, ABCB9, ABCC1, ABCC6, ABCD2, ABHD17B, ACAA2, ACACA, ACAT2, ACBD7, ACO2, ACTA1, ACTG1, ACTR1A, ACTR8, ADAM15, ADAM9, ADAMTS5, ADAMTS8, ADCY1, ADCY2, ADCY7, ADD1, ADGRA2, ADGRG1, ADGRV1, ADM, ADPRM, ADRA1B, ADRA2A, ADRA2C, ADTRP, AFAP1L2, AFF1, AGFG2, AGL, AGMAT, AGO3, AGTPBP1, AHR, AHRR, AIP, AK5, AKAIN1, AKAP5, AKAP8, AKR1E2, AKR7A2, AKT1S1, ALDH4A1, ALDH6A1, ALG10B, ALG2, ALG3, ALG6, ALKBH2, ALKBH5, ALKBH8, AMMECR1, AMN1, ANGPTL2, ANK1, ANK3, ANKFY1, ANKRA2, ANKRD13A, ANKRD16, ANKRD29, ANKRD30B, ANKRD34C, ANKRD37, ANKS3, ANKZF1, ANO3, AP1M1, AP1S1, AP2B1, AP3M2, AP5M1, APMAP, ARF1, ARFGEF3, ARG2, ARHGAP1, ARHGAP28, ARHGAP33, ARHGDIB, ARHGEF10L, ARHGEF11, ARHGEF28, ARID2, ARID4B, ARK2N, ARL13B, ARL15, ARL5A, ARLN, ARMC10, ARMC7, ARMCX1, ARMCX2, ARMCX4, ARNT, ARNT2, ARPC3, ARPC4, ARPP19, ARRB1, ARTN, ASB8, ASCL2, ASNSD1, ASPSCR1, ASS1, ASTE1, ASTN1, ASTN2, ASXL3, ATAD1, ATG7, ATL1, ATOH7, ATOSA, ATP2B4, ATP5MF, ATP5MJ, ATP5PB, ATP6V0A2, ATP6V1C1, ATP8A2, ATP9A, ATP9B, ATXN10, ATXN7, ATXN7L1, ATXN7L2, AVEN, AZIN1, B3GALNT2, B3GALT6, B3GNT2, B4GALT5, B4GAT1, B9D1, BAALC, BAAT, BACH1, BAIAP2, BAIAP3, BATF3, BBOF1, BCAS4, BCDIN3D, BCL10, BCO2, BEAN1, BEGAIN, BEND7, BEX1, BEX2, BEX3, BFSP1, BHLHE22, BHLHE41, BIRC3, BLCAP, BLOC1S2, BLTP1, BLTP3B, BMP8B, BORCS5, BRD2, BRSK1, BRSK2, BSN, BTBD9, BTN2A2, BTN3A3, BTNL2, BUD13, BYSL, C12orf76, C16orf95, C18orf21, C19orf12, C19orf25, C1QL2, C1QL3, C1R, C1S, C1orf162, C1orf50, C1orf52, C1orf53, C22orf39, C2CD3, C2CD4C, C2orf69, C2orf80, C4orf33, C6orf47, C9orf72, CA10, CA7, CABYR, CACNA1H, CACNA1I, CACNG3, CACUL1, CADM4, CALML3, CALML6, CAMK1G, CAMK2N2, CAMKV, CAND2, CAPN7, CASP3, CASP8AP2, CBR1, CBR3, CCBE1, CCDC134, CCDC136, CCDC177, CCDC181, CCDC184, CCDC28B, CCDC3, CCDC6, CCDC61, CCDC66, CCDC78, CCER2, CCKBR, CCL27, CCL28, CCNE1, CCNH, CCNL1, CCNL2, CCNYL1, CCR10, CCSER1, CCT5, CCT6B, CD274, CD52, CD53, CD81, CD83, CDADC1, CDC27, CDC42SE2, CDH8, CDH9, CDIN1, CDK13, CDK8, CDKN2D, CDS1, CEACAM19, CEBPA, CELF3, CELF5, CELF6, CEND1, CENPF, CENPVL3, CEP135, CEP15, CEP152, CEP170B, CEP295, CEP44, CEP85L, CEP95, CERK, CETN2, CFAP119, CFAP184, CFAP44, CFAP53, CFAP73, CFH, CGN, CGREF1, CHCHD6, CHD9, CHFR, CHID1, CHL1, CHMP4B, CHPF2, CHRDL1, CHRNA4, CHRNB1, CHST1, CHST15, CIZ1, CLCN2, CLDN10, CLEC2B, CLEC4G, CLK3, CLMP, CLOCK, CLXN, CMAS, CMYA5, CNPY2, CNTLN, CNTRL, CNTROB, COA6, COA8, COG1, COG5, COIL, COL16A1, COL5A3, COPS4, COPS9, CORO7, COX20, CPNE5, CRABP1, CREG2, CREM, CRIM1, CRIP2, CRISPLD1, CRPPA, CRTC3, CSDC2, CSGALNACT1, CSPG4, CSTF2, CTC1, CTDP1, CTNND2, CTPS2, CTXN1, CUX1, CWF19L1, CWF19L2, CXCL14, CYB561, CYB561D1, CYB5D2, CYB5R4, CYP2U1, CYP4X1, CYP4Z1, CYRIA, CYTH3, DACH2, DAD1, DAXX, DCAF16, DCAF4, DCBLD2, DCLK2, DCLRE1C, DCTN4, DDAH1, DDB1, DDRGK1, DDX11, DDX39A, DDX5, DDX54, DEFB1, DEGS2, DENND1A, DENND1B, DENND4C, DENND5B, DESI2, DGCR8, DGKB, DGKD, DHCR24, DHRS4, DHRS7B, DHX15, DHX29, DHX57, DHX9, DIAPH2, DIP2A, DIPK2B, DIS3L2, DKK3, DLG2, DNAAF2, DNAH5, DNAJA1, DNAJC19, DNAJC28, DNAJC4, DNAJC5, DNASE1L2, DOC2A, DOK6, DOLPP1, DOT1L, DPF1, DPM3, DPY19L2, DPYSL2, DRAM1, DSCAM, DSCAML1, DSCC1, DTNBP1, DTWD2, DTX3, DUSP1, DUSP11, DUSP3, DVL1, DXO, DYDC2, DYNC2H1, DYNLL1, DYRK4, DZIP3, E2F3, ECHS1, ECPAS, EDARADD, EDEM3, EDN3, EDNRA, EEIG1, EEIG2, EEPD1, EFHB, EFNB2, EFNB3, EGR3, EHMT1, EID3, EIF2A, EIF2S3, ELAC2, ELFN2, ELL, ELMO2, ELMOD2, ELMOD3, EMB, EMC7, EMC8, EMSY, ENC1, ENDOU, ENKD1, ENOX1, ENTPD6, EPB41, EPB41L4B, EPHA10, EPOP, EPS8L2, ERC2, ERFE, ERI1, ERMP1, ERP44, ESCO1, ESRRB, ESRRG, ESYT2, ETHE1, ETNPPL, ETS1, EWSR1, EXOC6, EXTL2, EYA2, EZH2, F12, FADS1, FADS2, FADS3, FAM110A, FAM110C, FAM120AOS, FAM120C, FAM135A, FAM13B, FAM162A, FAM171B, FAM193B, FAM216A, FAM43A, FAM90A7, FANCC, FAR2, FAS, FASTK, FASTKD1, FASTKD3, FBXL16, FBXL18, FBXL4, FBXL6, FBXO2, FBXO21, FDPS, FGF13, FGF14, FIGNL2, FILIP1L, FKBP1A, FKBP1B, FKBP7, FLRT1, FLT1, FLT3, FLYWCH2, FN3KRP, FNDC10, FNDC11, FNDC5, FOSL1, FOXN3, FOXRED2, FPGT, FRA10AC1, FREM3, FSTL1, FTH1, FTHL17, FTL, FXYD6, FZD6, FZR1, GABBR1, GABRA5, GABRB1, GABRB3, GADD45B, GALNT12, GALNTL5, GANAB, GAP43, GAR1, GARIN5A, GAS2, GAS6, GAST, GCN1, GCNT1, GDA, GDE1, GFM1, GIMAP4, GIT2, GLA, GLG1, GLI4, GLOD4, GLP2R, GLRA3, GLT8D2, GMFB, GNAQ, GNG2, GNPAT, GNPTAB, GOLGA6L10, GOLGA8A, GON7, GORASP2, GPC4, GPHN, GPLD1, GPM6B, GPNMB, GPR146, GPR68, GPT2, GPX7, GRIA1, GRIN3A, GRK6, GRM4, GRM8, GRPEL2, GSAP, GSE1, GSKIP, GSS, GSTM5, GSTO2, GTF3C3, GTF3C6, GTPBP4, GUCA2B, GUCY1A1, GULP1, H1-0, H1-10, H1-3, H1-4, H2BC12, H4C16, HAPSTR1, HAT1, HAUS1, HBG1, HBQ1, HCN2, HDAC8, HDLBP, HEATR4, HECTD1, HECTD4, HELLS, HELQ, HEPH, HES4, HEXD, HINT1, HIVEP3, HLA-DOB, HLTF, HM13, HMBS, HMGCR, HNRNPA0, HNRNPD, HOMER3, HOPX, HPCAL4, HPS5, HRC, HRH1, HS2ST1, HS3ST1, HSBP1L1, HSD11B1L, HSD11B2, HSF4, HSP90B1, HSPA13, HSPA14, HSPA9, HSPB2, HSPB9, HSPBAP1, HTR1A, HTR1E, HTR4, HYI, HYLS1, ICA1, ICAM5, ICMT, IER2, IFNAR1, IFNLR1, IFRD2, IFT22, IFT25, IGF1R, IGFALS, IGFBP5, IGLL1, IKBIP, IKBKB, IL6R, IL7R, INAFM2, INO80E, INPP5B, INSIG2, INTS8, INTS9, IP6K2, IQCB1, IQSEC3, IRAK1BP1, IREB2, IRF2BP1, IRF2BP2, ISLR2, ITFG2, ITPRID2, IZUMO1R, JAKMIP1, JARID2, JDP2, JMJD6, KANSL1, KANSL2, KAT6B, KAT8, KCNAB3, KCNC4, KCNG3, KCNK2, KCNMB2, KCNMB4, KCNQ2, KCNT1, KCNV1, KCNV2, KCTD21, KCTD3, KCTD4, KDF1, KDM4C, KDM5C, KDM7A, KIAA0930, KIAA1191, KIF15, KIF21B, KIF27, KIF2C, KIF3C, KIN, KIRREL2, KIRREL3, KLC4, KLF10, KLF15, KLF2, KLF8, KLHL12, KLHL15, KLHL2, KLHL20, KLHL35, KLK10, KLK5, KLK7, KMT2E, KNG1, KPNA2, KPNA5, KREMEN1, KRI1, KRIT1, KSR2, KTN1, LAG3, LAMA3, LAMA5, LAMC1, LANCL2, LARP4, LARS2, LATS1, LCA5, LCLAT1, LDHD, LEAP2, LEMD3, LENG1, LEO1, LEPROTL1, LGI2, LGI4, LHX2, LIN52, LIN7A, LIN7B, LIN9, LINGO1, LIPA, LMO1, LNX2, LOC728392, LONRF2, LPAR5, LPCAT4, LRBA, LRR1, LRRC17, LRRC2, LRRC42, LRRC49, LRRC57, LRRC73, LRRTM4, LSM3, LSM4, LTO1, LTV1, LY6G5B, LY6G5C, LY6H, LYPD8, LYPLA1, LYRM2, LYRM9, MACIR, MACO1, MACROD1, MAD2L1, MAFG, MAGED1, MAGEH1, MAP1LC3B, MAP2K3, MAP2K6, MAP3K21, MAP3K3, MAP3K6, MAP3K9, MAP4, MAP4K2, MAP7D1, MAPK1, MAPK3, MAPRE1, MASP2, MASTL, MAX, MBD5, MBOAT7, MBTD1, MC1R, MCM2, MCPH1, MCRIP2, MCTP1, MCU, MCUB, ME3, MEA1, MECR, MED10, MED11, MED13, MED20, MED28, MEGF6, MEGF9, MEIKIN, MESP1, MEST, METAP2, METTL1, METTL15, METTL17, METTL24, METTL25B, METTL3, METTL4, MGST2, MIB2, MICA, MICB, MICOS10, MIGA2, MIX23, MKNK2, MLLT11, MLPH, MMAB, MMD, MMP15, MMS19, MNS1, MOGAT1, MON2, MORN4, MOSPD2, MOXD1, MPHOSPH10, MPHOSPH9, MPI, MPV17L2, MPZL3, MRAS, MRGBP, MRGPRF, MRNIP, MRPL16, MRPL20, MRPL28, MRPL30, MRPL37, MRPL58, MRPS16, MRPS18C, MRPS26, MRPS31, MRS2, MRTFB, MSANTD1, MSRB3, MT1M, MT2A, MT3, MTA2, MTA3, MTBP, MTCH1, MTERF3, MTERF4, MTFP1, MTG1, MTHFD1, MTNAP1, MVB12A, MX1, MXD4, MYADM, MYB, MYBPC1, MYBPC2, MYH7, MYLK2, MYNN, MYRIP, MZF1, N4BP1, N4BP2, N4BP2L2, NAA16, NAAA, NAALAD2, NACC1, NADK2, NANOS1, NAPA, NARS1, NAT9, NBDY, NBPF10, NBPF11, NBPF3, NCAM2, NCKAP1, NCOA3, NDRG3, NDUFAF7, NDUFAF8, NDUFC1, NDUFC2, NDUFS5, NEB, NECAB2, NEGR1, NELFA, NETO1, NETO2, NEUROD6, NEXMIF, NEXN, NFATC3, NFKBIA, NFKBIZ, NFX1, NFYB, NFYC, NGLY1, NHERF2, NHLRC1, NHLRC2, NIP7, NIPBL, NIPSNAP1, NIPSNAP3A, NISCH, NIT2, NKAIN2, NKD2, NKX3-1, NKX6-3, NLRX1, NOA1, NOL9, NONO, NOP16, NOP53, NOP58, NOVA2, NPDC1, NPHS1, NPIPA8, NPPA, NPPC, NPR2, NPTX2, NPTXR, NPY1R, NR1D1, NRAS, NRCAM, NRDC, NRG4, NSMAF, NT5DC3, NTNG1, NTNG2, NUB1, NUBPL, NUDT10, NUDT11, NUDT14, NUDT18, NUP160, NUP188, NUP205, NUP35, NVL, NWD2, NXPH3, OAF, OAZ1, OAZ2, OAZ3, OCA2, ODAD3, ODF2, ODF2L, OGFOD2, OGG1, ONECUT1, OPRK1, OPRM1, OPTN, OR14I1, ORAI3, ORC4, ORC6, OSBP2, OSBPL5, OVGP1, OXCT1, OXCT2, P2RX5, P3H1, P3H3, PACSIN2, PACSIN3, PAG1, PAN2, PANX1, PAPOLG, PAQR9, PARG, PARVA, PAXIP1, PCDH11X, PCDH11Y, PCDH19, PCDH20, PCDHA1, PCDHA5, PCDHB11, PCDHB13, PCDHGA3, PCDHGA7, PCDHGB2, PCDHGB4, PCMT1, PCOLCE, PCP4, PCTP, PDE10A, PDE6B, PDGFC, PDHB, PDSS1, PDZD2, PDZD8, PEA15, PECR, PENK, PER3, PGAM4, PHAX, PHC2, PHF13, PHF19, PHKA2, PHPT1, PHTF1, PI4K2A, PIANP, PID1, PIERCE2, PIGU, PIGV, PIK3CB, PIK3CD, PIM1, PIR, PITPNB, PITPNM2, PJA1, PKD2L2, PKIA, PKN2, PLA2R1, PLAGL1, PLAUR, PLCE1, PLEKHA8, PLEKHH3, PLPBP, PLS3, PLXNA1, PMAIP1, PMFBP1, PMS1, PNCK, PNMA8A, PNMT, PNO1, PNPLA3, PODXL2, POLR1D, POMT1, POU3F3, POU3F4, PPARD, PPDPF, PPIL3, PPL, PPP1R10, PPP1R35, PPP1R3D, PPP2R5C, PPP2R5D, PPP4R3A, PPP4R4, PPWD1, PRAF2, PRDM16, PRDM5, PRH2, PRICKLE2, PRIM1, PRIMPOL, PRKAR2A, PRKCD, PRKCG, PRMT7, PRMT9, PRNP, PRPF3, PRPF39, PRPH2, PRR14, PRR7, PRSS2, PRSS23, PRSS3, PSD3, PSEN2, PSMB7, PSMC1, PSMD1, PSMG2, PSORS1C1, PSRC1, PTCHD1, PTCHD4, PTDSS1, PTER, PTGES, PTH1R, PTPN2, PTPRF, PTRH1, PTRH2, PTTG2, PTX3, PUDP, PUF60, PUSL1, PWWP3B, PXN, PYCR1, PYCR2, PYCR3, RAB11B, RAB27B, RAB35, RAB37, RAB40AL, RAB6B, RABEP2, RAD52, RADIL, RADX, RALGAPA2, RALGAPB, RANBP3L, RAP2B, RAPGEF3, RAPGEF4, RAPH1, RARG, RASAL1, RASGRF1, RASL10A, RASSF4, RASSF8, RBBP7, RBKS, RBM15, RBM41, RBM43, RBM4B, RBM6, RBP4, RCC2, RCN1, RCOR3, RDH11, RDH5, REEP5, REEP6, REPS1, RER1, RET, RETREG1, REV1, REV3L, RFX5, RFX7, RGL2, RGL3, RGMB, RHBDD2, RHBDD3, RHCE, RILPL2, RING1, RIPOR2, RLBP1, RMC1, RMI1, RMI2, RND3, RNF113A, RNF138, RNF139, RNF150, RNF168, RNPC3, RNPEP, ROBO2, ROCK1, RPAP2, RPE, RPGR, RPL26L1, RPS10, RRAGC, RSBN1, RSBN1L, RSRC1, RSRP1, RSU1, RTL6, RTL8A, RTL8C, RTN3, RTN4RL2, RUBCN, RUFY1, RUNX2, RUSF1, RWDD1, SAA2, SAAL1, SAFB2, SAMD14, SANBR, SAP130, SAR1B, SARDH, SARM1, SATL1, SAV1, SCAF11, SCG3, SCLT1, SCN3B, SCNN1D, SCRN2, SCX, SDC1, SDR16C5, SEC14L1, SEC22C, SEC61A2, SEC63, SEL1L3, SELENBP1, SELENOI, SEMA4A, SEMA4F, SEMA6C, SENP6, SERGEF, SERINC1, SERP1, SERPINB2, SERPINB8, SERPINF1, SESN2, SETBP1, SETD6, SETD7, SF3B1, SF3B3, SFI1, SFRP1, SFTPD, SH2B3, SH2D5, SH3BGRL, SH3BGRL3, SH3GL3, SH3KBP1, SH3RF1, SHISA5, SHISA9, SHISAL1, SHLD2, SHMT1, SIAH2, SIDT1, SIRT3, SKA2, SKAP2, SLC12A8, SLC17A8, SLC19A2, SLC1A2, SLC22A5, SLC25A15, SLC25A17, SLC25A18, SLC25A19, SLC25A22, SLC25A23, SLC26A11, SLC26A4, SLC2A6, SLC35A2, SLC35A4, SLC35B3, SLC36A1, SLC36A4, SLC38A1, SLC38A3, SLC38A5, SLC38A6, SLC39A10, SLC39A11, SLC39A3, SLC39A4, SLC44A5, SLC45A1, SLC4A9, SLC5A4, SLC67A1, SLC9A5, SLC9A6, SLC9A7, SLCO1C1, SLFN5, SLIT1, SMAD3, SMAD5, SMARCD2, SMC2, SMC5, SMCO4, SMG9, SMIM10L2A, SMIM10L2B, SMIM29, SNAI2, SNAP29, SNAPC5, SNCA, SNCAIP, SNRK, SNRNP27, SNRNP40, SNW1, SNX10, SNX7, SOCS4, SOD3, SORBS3, SORCS3, SOX5, SPACA9, SPAG4, SPART, SPATC1L, SPIN1, SPIN3, SPIRE2, SPPL3, SPRED1, SPRY3, SPRYD7, SPTB, SPTBN5, SPTSSB, SQLE, SRA1, SRFBP1, SRP19, SSTR1, SSTR2, ST3GAL6, ST6GALNAC5, ST7L, STARD5, STIM1, STK11, STK11IP, STK16, STON1, STRAP, STS, STUM, STX7, STX8, STYK1, SUB1, SUMO3, SUPT20H, SUPT4H1, SUPT7L, SUPV3L1, SUSD1, SVOP, SYCP2, SYCP2L, SYN2, SYNE1, SYNE4, SYS1, SYT17, SYT2, SYT3, SYTL5, SZT2, TACC3, TADA2B, TAF12, TAF1D, TAF2, TAF3, TANGO2, TAP1, TAS2R10, TAS2R13, TAS2R14, TAS2R19, TAS2R30, TAS2R31, TAS2R43, TAS2R45, TAS2R5, TAS2R50, TBC1D13, TBC1D24, TBC1D30, TBC1D31, TBC1D4, TBCB, TBCD, TBCE, TBCEL, TBCK, TBK1, TBX1, TCERG1, TCFL5, TCHP, TCN2, TCTN2, TDRD9, TEKT2, TET1, TFAM, TFB1M, TFPT, TGFBR1, TGM1, THG1L, THNSL2, THRA, THRB, THSD4, THTPA, TIAM1, TIFA, TIMM10, TIMM50, TIMM8B, TIPE1, TLCD3B, TLCD5, TLE2, TLN2, TM2D1, TM2D3, TMCC1, TMEFF2, TMEM101, TMEM107, TMEM109, TMEM126A, TMEM127, TMEM130, TMEM145, TMEM150C, TMEM158, TMEM161B, TMEM164, TMEM18, TMEM187, TMEM196, TMEM208, TMEM230, TMEM263, TMEM265, TMEM35A, TMEM54, TMEM64, TMEM69, TMSB10, TMSB4X, TMTC1, TNFAIP6, TNFAIP8, TNFRSF11A, TNFRSF1A, TNKS, TNNT1, TNRC6A, TNRC6C, TOB1, TOM1L1, TOMM5, TOP3B, TOX4, TP53I3, TPCN2, TPI1, TPM3, TPP1, TPP2, TPR, TPRG1L, TPRKB, TPST1, TRAPPC2L, TRIM13, TRIM33, TRIM4, TRIM52, TRIP12, TRMO, TRMT11, TRMT61B, TRMT9B, TRPC3, TRPM3, TRPT1, TRPV2, TRRAP, TRUB1, TRUB2, TSC1, TSEN34, TSEN54, TSHZ1, TSLIG1, TSPAN9, TSPOAP1, TSTD1, TSTD2, TTBK2, TTC14, TTC21B, TTC31, TTC39A, TTC39B, TTC39C, TTI2, TTLL5, TUBA1B, TUBB2A, TUBB4B, TUBB6, TUBB8B, TUBD1, TUBE1, TUT1, TUT4, TWIST1, TXLNB, TXN, TXNRD2, TYRO3, TZMP1, UBA52, UBE2D1, UBE2D2, UBE2G1, UBE2L5, UBE2S, UBE2Z, UBE3C, UBL3, UBL5, UBXN2B, UCHL1, UHMK1, ULK4, UMPS, UNC13C, UNKL, UPF3A, UPP2, UQCC1, UQCC5, URGCP, USF2, USF3, USP13, USP16, USP33, USP45, USP53, USP6NL, USP9X, UTP23, UXS1, VAV3, VBP1, VIPR2, VKORC1L1, VPS11, VPS26B, VPS36, VPS37C, VPS52, VPS54, VRK1, VSTM2L, VWA5B2, VWC2, VXN, WASHC1, WASHC2A, WASHC3, WASHC4, WDPCP, WDR17, WDR31, WDR48, WDR54, WDR7, WDR70, WDR75, WDR86, WDR91, WIF1, WIZ, WNK2, WNT10B, WRAP73, WSCD2, XBP1, XKR8, XRN2, XYLT1, XYLT2, YARS1, YBEY, YJEFN3, YKT6, YPEL1, YTHDC1, YWHAB, YWHAG, YWHAH, YY2, ZBED5, ZBTB1, ZBTB25, ZBTB34, ZBTB39, ZBTB40, ZBTB44, ZC3H10, ZC3H6, ZCCHC14, ZCCHC3, ZCCHC7, ZCCHC8, ZCCHC9, ZDHHC13, ZDHHC23, ZDHHC4, ZDHHC5, ZFAND1, ZFAND4, ZFP28, ZFP64, ZFYVE19, ZGRF1, ZIC3, ZIM2, ZMAT2, ZMYM5, ZMYND12, ZNF136, ZNF154, ZNF16, ZNF165, ZNF180, ZNF182, ZNF226, ZNF248, ZNF250, ZNF256, ZNF268, ZNF273, ZNF280D, ZNF283, ZNF32, ZNF333, ZNF33A, ZNF35, ZNF350, ZNF354B, ZNF385A, ZNF394, ZNF407, ZNF41, ZNF436, ZNF44, ZNF443, ZNF446, ZNF469, ZNF487, ZNF518A, ZNF543, ZNF547, ZNF548, ZNF555, ZNF566, ZNF574, ZNF586, ZNF615, ZNF630, ZNF653, ZNF660, ZNF668, ZNF672, ZNF684, ZNF711, ZNF740, ZNF76, ZNF77, ZNF776, ZNF782, ZNF800, ZNF821, ZNF831, ZNFX1, ZNG1A, ZNG1E, ZSCAN18, ZSCAN23, ZSCAN9, ZSWIM4, ZSWIM9

Column: mmc5.xlsx-Table_S4-Gene_Name
Genes (67): AP2B1, ASTN1, ASTN2, ATOH7, ATP6V1C1, ATP9A, BTBD9, C12orf76, C4orf33, CA10, CACNG3, CAMK1G, CDH8, CDH9, CHL1, CYRIA, DACH2, DCLK2, DENND1A, DGKB, DLG2, DSCAML1, DTNBP1, ENOX1, ERC2, FGF13, FGF14, GNAQ, GRIN3A, GRM8, HSPA13, HTR1E, KCNMB2, KIRREL3, LHX2, LRRTM4, MACIR, MCTP1, MEGF9, NCAM2, NEGR1, NKAIN2, PCDH20, PHAX, PKIA, POU3F3, POU3F4, PRNP, PSD3, PTCHD1, PTER, ROBO2, SLC1A2, SLC39A10, SORCS3, SPRY3, SSTR1, SSTR2, SYT2, TIAM1, TMEFF2, TRPM3, VWC2, WDR7, WSCD2, YWHAB, ZIC3

Column: mmc6.xlsx-Table_S5-Gene_Name
Genes (66): ALG10B, ATG7, ATP5MJ, BAALC, BAAT, BTN2A2, BTNL2, C2orf80, C6orf52, CABYR, CD83, CEP85L, CGREF1, CMYA5, CWF19L1, DYDC2, EXTL2, FLT3, FLYWCH2, GON7, HRC, IQCB1, IRAK1BP1, LRRC2, LY6G5C, LYPLA1, MCUB, MEA1, METTL15, MTERF4, NBPF3, OR14I1, OVGP1, PCMT1, PECR, PIGV, PRSS2, PSRC1, RANBP3L, RBKS, RBM6, SCRN2, SERGEF, SLC25A18, SNCA, SRSF1, ST7L, TAF12, TAS2R10, TAS2R13, TAS2R14, TAS2R19, TAS2R30, TFAM, THTPA, TMEM265, TTC31, TUBD1, TXLNB, UMPS, VPS37C, ZDHHC13, ZFAND4, ZNF154, ZNF248, ZSCAN9

Column: mmc7.xlsx-Table_S6-Gene_Name
Genes (1450): AAK1, ABCA7, ABCA9, ABCB6, ABCB7, ABCB9, ABCC1, ABCD2, ACAA2, ACACA, ACAT2, ACO2, ACTA1, ACTR1A, ACTR8, ADAM15, ADAM9, ADAMTS5, ADAMTS8, ADCY1, ADCY2, ADCY7, ADD1, ADM, ADRA1B, ADRA2A, AFAP1L2, AFF1, AGL, AGMAT, AGTPBP1, AHR, AHRR, AIP, AK5, AKAP5, AKAP8, AKR1E2, AKR7A2, AKT1S1, ALDH4A1, ALDH6A1, ALG2, ALG3, ALG6, ALKBH2, ALKBH5, ALKBH8, AMMECR1, AMN1, ANGPTL2, ANK1, ANK3, ANKFY1, ANKRA2, ANKRD13A, ANKRD16, ANKRD29, ANKRD34C, ANKS3, ANKZF1, ANO3, AP1M1, AP1S1, AP2B1, AP3M2, ARF1, ARG2, ARHGAP1, ARHGAP33, ARHGDIB, ARHGEF10L, ARHGEF11, ARID2, ARID4B, ARK2N, ARL13B, ARL15, ARLN, ARMC10, ARMCX1, ARMCX2, ARMCX4, ARNT, ARNT2, ARPC3, ARPC4, ARRB1, ARTN, ASB8, ASNSD1, ASPSCR1, ASS1, ASTE1, ASTN1, ASTN2, ASXL3, ATAD1, ATG7, ATL1, ATP2B4, ATP6V0A2, ATP6V1C1, ATP8A2, ATP9A, ATP9B, ATXN10, ATXN7, ATXN7L1, ATXN7L2, AVEN, AZIN1, B3GALNT2, B3GNT2, B4GALT5, B9D1, BAALC, BAAT, BACH1, BAIAP2, BAIAP3, BATF3, BCAS4, BCDIN3D, BCL10, BCO2, BEAN1, BEGAIN, BEND7, BEX2, BFSP1, BHLHE41, BIRC3, BLCAP, BLOC1S2, BLTP1, BLTP3B, BMP8B, BRD2, BRSK2, BSN, BTBD9, BTN2A2, BTN3A3, BUD13, BYSL, C12orf76, C16orf95, C18orf21, C19orf12, C19orf25, C1QL2, C1QL3, C1R, C1S, C1orf162, C1orf50, C1orf52, C1orf53, C22orf39, C2CD3, C2orf69, C2orf80, C4orf33, C6orf47, C9orf72, CA10, CA7, CABYR, CACNA1H, CACNA1I, CACNG3, CADM4, CALML6, CAMK1G, CAMK2N2, CAMKV, CAND2, CAPN7, CASP3, CASP8AP2, CBR1, CBR3, CCBE1, CCDC134, CCDC136, CCDC28B, CCDC3, CCDC6, CCDC66, CCDC78, CCKBR, CCL27, CCL28, CCNE1, CCNH, CCNL1, CCNL2, CCNYL1, CCT5, CCT6B, CD274, CD52, CD53, CD81, CD83, CDADC1, CDC27, CDC42SE2, CDH8, CDH9, CDIN1, CDK13, CDK8, CDKN2D, CDS1, CEACAM19, CELF3, CELF5, CELF6, CEND1, CENPF, CEP135, CEP15, CEP44, CEP95, CERK, CFH, CGN, CGREF1, CHCHD6, CHD9, CHFR, CHID1, CHL1, CHMP4B, CHPF2, CHRDL1, CHRNA4, CHRNB1, CHST1, CHST15, CIZ1, CLCN2, CLDN10, CLEC2B, CLEC4G, CLK3, CLMP, CLOCK, CLXN, CMAS, CMYA5, CNPY2, CNTLN, CNTRL, CNTROB, COA8, COG1, COG5, COIL, COL16A1, COL5A3, COPS4, CORO7, CPNE5, CRABP1, CREG2, CREM, CRIM1, CRIP2, CRISPLD1, CRPPA, CRTC3, CSDC2, CSGALNACT1, CSPG4, CSTF2, CTC1, CTDP1, CTNND2, CTPS2, CUX1, CWF19L1, CWF19L2, CXCL14, CYB561, CYB561D1, CYB5D2, CYB5R4, CYP2U1, CYP4X1, CYRIA, CYTH3, DACH2, DAD1, DAXX, DCAF16, DCAF4, DCBLD2, DCLK2, DCLRE1C, DCTN4, DDAH1, DDB1, DDRGK1, DDX39A, DDX5, DDX54, DEGS2, DENND1A, DENND1B, DENND4C, DENND5B, DGCR8, DGKB, DGKD, DHCR24, DHRS7B, DHX15, DHX29, DHX57, DHX9, DIAPH2, DIP2A, DIPK2B, DIS3L2, DKK3, DLG2, DNAH5, DNAJC19, DNAJC28, DNAJC4, DNASE1L2, DOC2A, DOK6, DOLPP1, DOT1L, DPF1, DPM3, DPYSL2, DRAM1, DSCAM, DSCAML1, DSCC1, DTNBP1, DTWD2, DTX3, DUSP1, DUSP11, DUSP3, DVL1, DYDC2, DYNC2H1, DYNLL1, DYRK4, DZIP3, ECPAS, EDARADD, EDEM3, EDN3, EDNRA, EEIG1, EEIG2, EEPD1, EFNB2, EGR3, EHMT1, EIF2A, EIF2S3, ELAC2, ELL, ELMO2, ELMOD2, ELMOD3, EMB, ENC1, ENDOU, ENTPD6, EPB41, EPB41L4B, EPHA10, EPS8L2, ERC2, ERMP1, ERP44, ESCO1, ESRRG, ETS1, EWSR1, EXOC6, EXTL2, EYA2, F12, FADS1, FADS2, FADS3, FAM110A, FAM110C, FAM120AOS, FAM120C, FAM135A, FAM13B, FAM162A, FAM171B, FAM193B, FAM43A, FANCC, FAR2, FAS, FASTK, FASTKD1, FASTKD3, FBXL16, FBXL18, FBXL4, FBXL6, FBXO2, FBXO21, FDPS, FGF13, FGF14, FILIP1L, FKBP1A, FKBP1B, FKBP7, FLRT1, FLT1, FLT3, FLYWCH2, FN3KRP, FNDC5, FOXN3, FOXRED2, FPGT, FRA10AC1, FREM3, FSTL1, FTH1, FXYD6, FZD6, FZR1, GABBR1, GABRA5, GABRB1, GABRB3, GADD45B, GALNT12, GALNTL5, GANAB, GAP43, GAR1, GARIN5A, GAS2, GCNT1, GDA, GDE1, GFM1, GIMAP4, GIT2, GLA, GLG1, GLI4, GLOD4, GLP2R, GLRA3, GLT8D2, GMFB, GNG2, GNPAT, GNPTAB, GORASP2, GPC4, GPHN, GPLD1, GPM6B, GPNMB, GPR146, GPR68, GPT2, GPX7, GRIA1, GRIN3A, GRK6, GRM4, GRM8, GSS, GSTM5, GSTO2, GTF3C3, GTPBP4, GULP1, H1-10, H1-4, H4C16, HAPSTR1, HAT1, HDAC8, HDLBP, HEATR4, HECTD1, HELLS, HELQ, HEPH, HEXD, HINT1, HIVEP3, HLTF, HM13, HMBS, HMGCR, HNRNPA0, HNRNPD, HOMER3, HOPX, HPCAL4, HPS5, HRC, HS2ST1, HS3ST1, HSBP1L1, HSD11B1L, HSD11B2, HSF4, HSP90B1, HSPA13, HSPA14, HSPA9, HSPB2, HSPBAP1, HTR1A, HTR1E, HTR4, HYI, HYLS1, ICA1, ICAM5, ICMT, IER2, IFNAR1, IFRD2, IFT25, IGF1R, IGFBP5, IKBIP, IKBKB, IL6R, INO80E, INPP5B, INSIG2, INTS8, INTS9, IP6K2, IQCB1, IQSEC3, IRAK1BP1, IREB2, IRF2BP1, IRF2BP2, ISLR2, ITFG2, ITPRID2, JAKMIP1, JARID2, JDP2, JMJD6, KAT6B, KAT8, KCNAB3, KCNC4, KCNG3, KCNK2, KCNMB2, KCNMB4, KCNQ2, KCNT1, KCNV1, KCTD3, KDM4C, KDM5C, KIAA0930, KIAA1191, KIF21B, KIF27, KIF3C, KIN, KIRREL2, KIRREL3, KLC4, KLF10, KLF15, KLF2, KLF8, KLHL12, KLHL15, KLHL2, KLHL20, KLHL35, KLK10, KLK5, KPNA5, KREMEN1, KRI1, KRIT1, KSR2, KTN1, LAG3, LAMA3, LAMA5, LAMC1, LANCL2, LARP4, LARS2, LATS1, LCA5, LCLAT1, LDHD, LEAP2, LEMD3, LENG1, LEO1, LEPROTL1, LGI2, LGI4, LHX2, LIN52, LIN7A, LIN7B, LIN9, LINGO1, LIPA, LMO1, LNX2, LONRF2, LPAR5, LPCAT4, LRBA, LRRC17, LRRC2, LRRC42, LRRC49, LRRC57, LRRTM4, LSM3, LTO1, LTV1, LY6G5B, LY6G5C, LY6H, LYPLA1, LYRM2, MACIR, MACROD1, MAD2L1, MAGED1, MAP1LC3B, MAP2K3, MAP2K6, MAP3K3, MAP3K6, MAP3K9, MAP4, MAP7D1, MAPK1, MAPK3, MASP2, MASTL, MAX, MBD5, MBOAT7, MBTD1, MCM2, MCPH1, MCTP1, MCU, ME3, MEA1, MECR, MED10, MED11, MED13, MED20, MED28, MEGF6, MEGF9, MESP1, MEST, METAP2, METTL1, METTL17, METTL25B, METTL3, METTL4, MGST2, MIB2, MICB, MICOS10, MIX23, MKNK2, MLLT11, MLPH, MMAB, MMD, MMP15, MMS19, MNS1, MOGAT1, MON2, MORN4, MOSPD2, MOXD1, MPHOSPH10, MPHOSPH9, MPI, MPV17L2, MPZL3, MRAS, MRGPRF, MRPL16, MRPL28, MRPL30, MRPL37, MRPS16, MRPS18C, MRPS26, MRS2, MRTFB, MSRB3, MT3, MTA2, MTA3, MTCH1, MTFP1, MTG1, MTHFD1, MTNAP1, MX1, MXD4, MYADM, MYB, MYBPC1, MYH7, MYLK2, MYNN, MYRIP, MZF1, N4BP1, N4BP2, N4BP2L2, NAAA, NAALAD2, NAPA, NARS1, NAT9, NCAM2, NCKAP1, NCOA3, NDRG3, NDUFC1, NDUFC2, NECAB2, NEGR1, NETO1, NETO2, NEUROD6, NEXN, NFATC3, NFKBIA, NFKBIZ, NFX1, NFYC, NGLY1, NHLRC1, NHLRC2, NIPBL, NIPSNAP1, NIPSNAP3A, NISCH, NIT2, NKAIN2, NKD2, NKX3-1, NKX6-3, NLRX1, NOL9, NONO, NOP16, NOP58, NOVA2, NPDC1, NPPA, NPPC, NPR2, NPTX2, NPTXR, NPY1R, NR1D1, NRAS, NRCAM, NRG4, NSMAF, NT5DC3, NTNG1, NTNG2, NUB1, NUBPL, NUDT11, NUDT14, NUDT18, NUP160, NUP188, NUP205, NVL, NXPH3, OAF, OAZ1, OAZ2, OAZ3, OCA2, ODAD3, ODF2, ODF2L, OGFOD2, OGG1, OPRK1, OPRM1, OPTN, ORC4, ORC6, OSBP2, OSBPL5, OVGP1, OXCT1, P2RX5, PACSIN2, PACSIN3, PAG1, PAN2, PANX1, PAPOLG, PAQR9, PARVA, PAXIP1, PCDH19, PCDH20, PCDHA1, PCDHA5, PCDHB11, PCDHB13, PCDHGA3, PCDHGA7, PCDHGB2, PCDHGB4, PCMT1, PCOLCE, PCP4, PCTP, PDE10A, PDE6B, PDGFC, PDHB, PDZD2, PDZD8, PEA15, PECR, PENK, PER3, PHAX, PHC2, PHF13, PHF19, PHKA2, PHPT1, PHTF1, PI4K2A, PID1, PIGU, PIGV, PIK3CB, PIK3CD, PIM1, PIR, PITPNB, PITPNM2, PJA1, PKD2L2, PKIA, PKN2, PLA2R1, PLAGL1, PLAUR, PLCE1, PLEKHA8, PLEKHH3, PLS3, PLXNA1, PMFBP1, PMS1, PNCK, PNMT, PNPLA3, PODXL2, POLR1D, POMT1, POU3F4, PPARD, PPDPF, PPIL3, PPL, PPP1R10, PPP1R35, PPP2R5C, PPP2R5D, PPP4R4, PPWD1, PRAF2, PRDM16, PRDM5, PRICKLE2, PRIM1, PRKAR2A, PRKCD, PRKCG, PRMT7, PRNP, PRPF3, PRPF39, PRPH2, PRR14, PRR7, PRSS23, PSD3, PSEN2, PSMB7, PSMC1, PSMD1, PSRC1, PTCHD1, PTDSS1, PTER, PTGES, PTH1R, PTPN2, PTPRF, PTRH1, PTRH2, PTX3, PUF60, PWWP3B, PXN, PYCR1, RAB11B, RAB27B, RAB35, RAB37, RAB6B, RABEP2, RAD52, RADIL, RADX, RALGAPA2, RALGAPB, RANBP3L, RAPGEF3, RAPGEF4, RAPH1, RARG, RASAL1, RASGRF1, RASL10A, RASSF4, RASSF8, RBBP7, RBKS, RBM15, RBM41, RBM43, RBM4B, RBM6, RBP4, RCOR3, RDH11, RDH5, REEP5, REPS1, RER1, RET, REV1, REV3L, RFX5, RFX7, RGL2, RGL3, RGMB, RHBDD2, RHBDD3, RILPL2, RING1, RLBP1, RMI1, RMI2, RND3, RNF113A, RNF139, RNF150, RNF168, RNPC3, RNPEP, ROBO2, ROCK1, RPAP2, RPGR, RPS10, RRAGC, RSBN1, RSBN1L, RSRC1, RSU1, RTN3, RUFY1, RUNX2, RUSF1, RWDD1, SAAL1, SAFB2, SAMD14, SANBR, SAP130, SAR1B, SARDH, SARM1, SATL1, SAV1, SCAF11, SCG3, SCLT1, SCN3B, SCNN1D, SCRN2, SDC1, SDR16C5, SEC14L1, SEC22C, SEC61A2, SEC63, SEL1L3, SELENBP1, SEMA4A, SEMA4F, SEMA6C, SENP6, SERGEF, SERINC1, SERP1, SERPINB8, SERPINF1, SESN2, SETBP1, SETD6, SETD7, SF3B1, SF3B3, SFI1, SFRP1, SFTPD, SH2B3, SH2D5, SH3BGRL, SH3BGRL3, SH3GL3, SH3KBP1, SH3RF1, SHISA5, SHISA9, SHMT1, SIAH2, SIDT1, SIRT3, SKA2, SKAP2, SLC12A8, SLC17A8, SLC19A2, SLC1A2, SLC22A5, SLC25A17, SLC25A18, SLC25A22, SLC25A23, SLC26A11, SLC26A4, SLC2A6, SLC35A2, SLC35A4, SLC35B3, SLC36A1, SLC36A4, SLC38A1, SLC38A3, SLC38A5, SLC38A6, SLC39A10, SLC39A11, SLC39A3, SLC39A4, SLC44A5, SLC45A1, SLC67A1, SLC9A5, SLC9A6, SLC9A7, SLCO1C1, SLFN5, SLIT1, SMAD3, SMAD5, SMARCD2, SMC2, SMC5, SMG9, SNAI2, SNAP29, SNAPC5, SNCA, SNCAIP, SNRK, SNRNP27, SNRNP40, SNW1, SNX10, SNX7, SOCS4, SORBS3, SORCS3, SOX5, SPAG4, SPIN1, SPIN3, SPIRE2, SPPL3, SPRED1, SPRYD7, SPTB, SPTSSB, SQLE, SRA1, SRFBP1, SRP19, SSTR1, SSTR2, ST3GAL6, ST6GALNAC5, ST7L, STARD5, STIM1, STK11, STK11IP, STK16, STON1, STRAP, STS, STX7, STX8, STYK1, SUMO3, SUPT7L, SUPV3L1, SUSD1, SVOP, SYCP2, SYN2, SYNE1, SYS1, SYT17, SYT2, SYT3, SYTL5, SZT2, TACC3, TADA2B, TAF12, TAF1D, TAF2, TAF3, TAP1, TAS2R14, TAS2R5, TBC1D13, TBC1D24, TBC1D30, TBC1D4, TBCB, TBCD, TBCE, TBCEL, TBCK, TBK1, TCERG1, TCFL5, TCHP, TCN2, TDRD9, TEKT2, TET1, TFAM, TFB1M, TFPT, TGFBR1, TGM1, THG1L, THNSL2, THRA, THRB, THSD4, THTPA, TIAM1, TIFA, TIMM8B, TIPE1, TLCD3B, TLCD5, TLE2, TLN2, TM2D1, TM2D3, TMCC1, TMEFF2, TMEM101, TMEM107, TMEM109, TMEM126A, TMEM127, TMEM130, TMEM145, TMEM150C, TMEM161B, TMEM164, TMEM18, TMEM187, TMEM196, TMEM208, TMEM64, TMEM69, TMTC1, TNFAIP6, TNFRSF11A, TNFRSF1A, TNRC6A, TNRC6C, TOB1, TOM1L1, TOMM5, TOP3B, TOX4, TP53I3, TPCN2, TPI1, TPM3, TPP1, TPP2, TPR, TPRG1L, TPRKB, TPST1, TRIM13, TRIM33, TRIM4, TRIM52, TRIP12, TRMT11, TRMT61B, TRPC3, TRPM3, TRPT1, TRRAP, TRUB1, TRUB2, TSC1, TSEN34, TSEN54, TSHZ1, TSLIG1, TSPAN9, TSTD1, TSTD2, TTBK2, TTC14, TTC21B, TTC31, TTC39A, TTC39B, TTC39C, TTI2, TTLL5, TUBB4B, TUBB6, TUBD1, TUBE1, TUT1, TUT4, TWIST1, TXLNB, TXN, TXNRD2, TYRO3, UBE2D1, UBE2D2, UBE2G1, UBE2Z, UBE3C, UBL3, UBXN2B, UCHL1, UHMK1, ULK4, UMPS, UNC13C, UNKL, UPP2, URGCP, USF2, USP13, USP16, USP33, USP45, USP53, USP6NL, USP9X, UTP23, UXS1, VAV3, VBP1, VIPR2, VPS11, VPS26B, VPS36, VPS37C, VPS52, VPS54, VRK1, VSTM2L, VWA5B2, VWC2, VXN, WDPCP, WDR17, WDR31, WDR48, WDR54, WDR7, WDR70, WDR75, WDR86, WDR91, WIF1, WIZ, WNK2, WNT10B, WRAP73, WSCD2, XBP1, XRN2, XYLT1, XYLT2, YARS1, YBEY, YKT6, YPEL1, YTHDC1, YWHAB, YWHAG, YWHAH, ZBED5, ZBTB1, ZBTB25, ZBTB34, ZBTB39, ZBTB40, ZBTB44, ZC3H10, ZC3H6, ZCCHC14, ZCCHC7, ZCCHC8, ZCCHC9, ZDHHC13, ZDHHC23, ZDHHC4, ZFAND1, ZFP28, ZFP64, ZFYVE19, ZIC3, ZIM2, ZMAT2, ZMYM5, ZMYND12, ZNF136, ZNF154, ZNF16, ZNF165, ZNF180, ZNF182, ZNF226, ZNF248, ZNF250, ZNF256, ZNF268, ZNF273, ZNF280D, ZNF283, ZNF32, ZNF333, ZNF35, ZNF350, ZNF354B, ZNF385A, ZNF394, ZNF407, ZNF41, ZNF436, ZNF44, ZNF446, ZNF518A, ZNF543, ZNF547, ZNF548, ZNF555, ZNF566, ZNF574, ZNF586, ZNF615, ZNF630, ZNF653, ZNF660, ZNF668, ZNF684, ZNF711, ZNF740, ZNF76, ZNF77, ZNF776, ZNF782, ZNF800, ZNF821, ZNF831, ZNFX1, ZSCAN18, ZSCAN23, ZSWIM4
